Paper: PMC9749333 (part 3 of 3)
Gene lists read by software from the paper's tables and supplementary files (Rummagene). Names were converted to human gene symbols, whatever the organism studied; row order is not kept.

Column: 12967_2022_3777_MOESM2_ESM.xls-2-SignificantBioPathways-Unnamed_165
Caption: Figure S14. The full list of DEGs and pathways is presented in Additional file **2**  Additional file 2: The full list of DEGs and pathways
Genes (10): MTM1 KRTAP8-1 FOXC1 VCAN ITGA8 GSK3B GRIN1 MARCO INHA IZUMO1

Column: 12967_2022_3777_MOESM2_ESM.xls-2-SignificantBioPathways-Unnamed_166
Caption: Figure S14. The full list of DEGs and pathways is presented in Additional file **2**  Additional file 2: The full list of DEGs and pathways
Genes (10): FOXC2 IZUMO1R MLN HADH ITGB1 GRIN2A N4BP1 KRTAP9-1 VTN INHBA

Column: 12967_2022_3777_MOESM2_ESM.xls-2-SignificantBioPathways-Unnamed_167
Caption: Figure S14. The full list of DEGs and pathways is presented in Additional file **2**  Additional file 2: The full list of DEGs and pathways
Genes (10): NAIP HCAR2 KAZALD1 VWA1 GRIN2B KRTAP9-2 FOXF1 MRAP JAM2 INHBB

Column: 12967_2022_3777_MOESM2_ESM.xls-2-SignificantBioPathways-Unnamed_168
Caption: Figure S14. The full list of DEGs and pathways is presented in Additional file **2**  Additional file 2: The full list of DEGs and pathways
Genes (10): JAM3 INHBC NGF FOXF2 HCRT KRTAP9-3 VWF KIF9 GRN MRAP2

Column: 12967_2022_3777_MOESM2_ESM.xls-2-SignificantBioPathways-Unnamed_169
Caption: Figure S14. The full list of DEGs and pathways is presented in Additional file **2**  Additional file 2: The full list of DEGs and pathways
Genes (10): KRTAP9-4 INHBE GSN KLK4 KASH5 NLE1 HFE FSCN1 ZP1 MSMP

Column: 12967_2022_3777_MOESM2_ESM.xls-2-SignificantBioPathways-Unnamed_170
Caption: Figure S14. The full list of DEGs and pathways is presented in Additional file **2**  Additional file 2: The full list of DEGs and pathways
Genes (10): HIF1A NLRP7 MYOC HDAC1 KITLG ZP2 KRTAP9-6 KDM1B FURIN KLK5

Column: 12967_2022_3777_MOESM2_ESM.xls-2-SignificantBioPathways-Unnamed_171
Caption: Figure S14. The full list of DEGs and pathways is presented in Additional file **2**  Additional file 2: The full list of DEGs and pathways
Genes (10): GAS2 NARS1 KRTAP9-7 KDM3A HGF KLK7 ZP3 HLA-DRB1 LEFTY1 NOL3

Column: 12967_2022_3777_MOESM2_ESM.xls-2-SignificantBioPathways-Unnamed_172
Caption: Figure S14. The full list of DEGs and pathways is presented in Additional file **2**  Additional file 2: The full list of DEGs and pathways
Genes (10): KRTAP9-8 HMGN3 NOP53 GAS6 LEFTY2 ZP4 LAMB1 NDP HIP1 KIF18A

Column: 12967_2022_3777_MOESM2_ESM.xls-2-SignificantBioPathways-Unnamed_173
Caption: Figure S14. The full list of DEGs and pathways is presented in Additional file **2**  Additional file 2: The full list of DEGs and pathways
Genes (10): KRTAP9-9 HNF1A LAMB2 ZPLD1 NR1H2 KIT GFOD2 NECAB2 LIF HIP1R

Column: 12967_2022_3777_MOESM2_ESM.xls-2-SignificantBioPathways-Unnamed_174
Caption: Figure S14. The full list of DEGs and pathways is presented in Additional file **2**  Additional file 2: The full list of DEGs and pathways
Genes (9): LDLRAP1 LAMB3 HNF1B GPM6B KLC3 HMGB1 NR1H3 NEDD4 LTA

Column: 12967_2022_3777_MOESM2_ESM.xls-2-SignificantBioPathways-Unnamed_175
Caption: Figure S14. The full list of DEGs and pathways is presented in Additional file **2**  Additional file 2: The full list of DEGs and pathways
Genes (9): LMNA NR4A1 LAMB4 NES HMSD LTB GREM1 KLHL10 HNF4A

Column: 12967_2022_3777_MOESM2_ESM.xls-2-SignificantBioPathways-Unnamed_176
Caption: Figure S14. The full list of DEGs and pathways is presented in Additional file **2**  Additional file 2: The full list of DEGs and pathways
Genes (9): LAMC1 LMNB1 HRG HAPLN1 HRH3 KMT2D MIF NMB OGT

Column: 12967_2022_3777_MOESM2_ESM.xls-2-SignificantBioPathways-Unnamed_177
Caption: Figure S14. The full list of DEGs and pathways is presented in Additional file **2**  Additional file 2: The full list of DEGs and pathways
Genes (9): LMNB2 OPHN1 LCP1 HAPLN2 HSF1 MSMP KNL1 NMS HTR1A

Column: 12967_2022_3777_MOESM2_ESM.xls-2-SignificantBioPathways-Unnamed_178
Caption: Figure S14. The full list of DEGs and pathways is presented in Additional file **2**  Additional file 2: The full list of DEGs and pathways
Genes (9): LGR5 LOX LMNTD1 OPRPN HAS1 HTR1B HSPD1 NMU MSTN

Column: 12967_2022_3777_MOESM2_ESM.xls-2-SignificantBioPathways-Unnamed_179
Caption: Figure S14. The full list of DEGs and pathways is presented in Additional file **2**  Additional file 2: The full list of DEGs and pathways
Genes (9): NPB HTR2A HSPE1 PAK2 LMNTD2 HAS2 LOXL1 LIN28A NAMPT

Column: 12967_2022_3777_MOESM2_ESM.xls-2-SignificantBioPathways-Unnamed_180
Caption: Figure S14. The full list of DEGs and pathways is presented in Additional file **2**  Additional file 2: The full list of DEGs and pathways
Genes (9): HTRA2 SOFU1 NDP LOXL2 HTR2C PAPLN MACF1 HAS3 NPFF

Column: 12967_2022_3777_MOESM2_ESM.xls-2-SignificantBioPathways-Unnamed_181
Caption: Figure S14. The full list of DEGs and pathways is presented in Additional file **2**  Additional file 2: The full list of DEGs and pathways
Genes (10): MKKS NPFFR2 ICA1 IFI16 MICAL1 LOXL3 LYZL4 PARK7 NODAL HPN

Column: 12967_2022_3777_MOESM2_ESM.xls-2-SignificantBioPathways-Unnamed_182
Caption: Figure S14. The full list of DEGs and pathways is presented in Additional file **2**  Additional file 2: The full list of DEGs and pathways
Genes (10): IFNG PAX2 NPPA LYZL6 MNS1 NRG1 LOXL4 HPSE2 MMP9 IFI6

Column: 12967_2022_3777_MOESM2_ESM.xls-2-SignificantBioPathways-Unnamed_183
Caption: Figure S14. The full list of DEGs and pathways is presented in Additional file **2**  Additional file 2: The full list of DEGs and pathways
Genes (10): PBK IFT57 HSD17B12 M1AP MT3 LRP1 NARF OSM NPW IL11

Column: 12967_2022_3777_MOESM2_ESM.xls-2-SignificantBioPathways-Unnamed_184
Caption: Figure S14. The full list of DEGs and pathways is presented in Additional file **2**  Additional file 2: The full list of DEGs and pathways
Genes (10): MAEL IL1A IGBP1 NPY PF4 NCKIPSD NAIP LTBP3 PCID2 HSPG2

Column: 12967_2022_3777_MOESM2_ESM.xls-2-SignificantBioPathways-Unnamed_185
Caption: Figure S14. The full list of DEGs and pathways is presented in Additional file **2**  Additional file 2: The full list of DEGs and pathways
Genes (10): HTRA1 NEFH PCSK1N LUM IL9 NTS NCKAP1L PF4V1 IL1B MARF1

Column: 12967_2022_3777_MOESM2_ESM.xls-2-SignificantBioPathways-Unnamed_186
Caption: Figure S14. The full list of DEGs and pathways is presented in Additional file **2**  Additional file 2: The full list of DEGs and pathways
Genes (10): NEIL1 MARCOL IL1RN IBSP OXT NEFL MAST2 PPBP ITIH1 PDCL3

Column: 12967_2022_3777_MOESM2_ESM.xls-2-SignificantBioPathways-Unnamed_187
Caption: Figure S14. The full list of DEGs and pathways is presented in Additional file **2**  Additional file 2: The full list of DEGs and pathways
Genes (10): IL6 NGF ITIH2 MASTL NEFM P2RY1 PEBP1 SCG2 ICAM1 MELTF

Column: 12967_2022_3777_MOESM2_ESM.xls-2-SignificantBioPathways-Unnamed_188
Caption: Figure S14. The full list of DEGs and pathways is presented in Additional file **2**  Additional file 2: The full list of DEGs and pathways
Genes (10): NLE1 ITIH3 NES ICAM2 PACRG ILDR1 PI15 MFAP4 SCGB3A1 MDK

Column: 12967_2022_3777_MOESM2_ESM.xls-2-SignificantBioPathways-Unnamed_189
Caption: Figure S14. The full list of DEGs and pathways is presented in Additional file **2**  Additional file 2: The full list of DEGs and pathways
Genes (10): NRP1 ITIH4 MIA PI16 NLRP7 MEI4 PALM SECTM1 ICAM3 ILDR2

Column: 12967_2022_3777_MOESM2_ESM.xls-2-SignificantBioPathways-Unnamed_190
Caption: Figure S14. The full list of DEGs and pathways is presented in Additional file **2**  Additional file 2: The full list of DEGs and pathways
Genes (10): SLURP1 PKP1 MEIG1 NOL3 ICAM4 PI3 LOC102724971 PDCD6IP INHA ITIH5

Column: 12967_2022_3777_MOESM2_ESM.xls-2-SignificantBioPathways-Unnamed_191
Caption: Figure S14. The full list of DEGs and pathways is presented in Additional file **2**  Additional file 2: The full list of DEGs and pathways
Genes (9): PDE4D INHBA ITIH6 PKP2 NOS1 MEIKIN SPP1 PICALM ICAM5

Column: 12967_2022_3777_MOESM2_ESM.xls-2-SignificantBioPathways-Unnamed_192
Caption: Figure S14. The full list of DEGs and pathways is presented in Additional file **2**  Additional file 2: The full list of DEGs and pathways
Genes (10): PDYN IHH MMP1 MEIOB JAK2 PIH1D1 TAFA5 PLEC INHBB NOS3

Column: 12967_2022_3777_MOESM2_ESM.xls-2-SignificantBioPathways-Unnamed_193
Caption: Figure S14. The full list of DEGs and pathways is presented in Additional file **2**  Additional file 2: The full list of DEGs and pathways
Genes (10): PENK TGFB1 IL6 INS NR4A1 PLAT KHDC1 PNN MMP10 MEIOC

Column: 12967_2022_3777_MOESM2_ESM.xls-2-SignificantBioPathways-Unnamed_194
Caption: Figure S14. The full list of DEGs and pathways is presented in Additional file **2**  Additional file 2: The full list of DEGs and pathways
Genes (10): PF4 ITGA1 PLAUR PPL OPRPN MMP11 MEIOSIN TGFB2 KHDC1L IRS1

Column: 12967_2022_3777_MOESM2_ESM.xls-2-SignificantBioPathways-Unnamed_195
Caption: Figure S14. The full list of DEGs and pathways is presented in Additional file **2**  Additional file 2: The full list of DEGs and pathways
Genes (10): IRS2 ITGA10 PF4V1 MMP12 PAK2 KLF4 METTL3 PML TGFB3 PRPH

Column: 12967_2022_3777_MOESM2_ESM.xls-2-SignificantBioPathways-Unnamed_196
Caption: Figure S14. The full list of DEGs and pathways is presented in Additional file **2**  Additional file 2: The full list of DEGs and pathways
Genes (10): MKKS PHB1 RTN2 THNSL2 ITGA11 POR KNG1 MMP13 PAPLN ISL1

Column: 12967_2022_3777_MOESM2_ESM.xls-2-SignificantBioPathways-Unnamed_197
Caption: Figure S14. The full list of DEGs and pathways is presented in Additional file **2**  Additional file 2: The full list of DEGs and pathways
Genes (10): THPO MLH1 MMP14 PICK1 PRDX3 SCYGR1 LAMP3 ITGA2 JAGN1 PARK7

Column: 12967_2022_3777_MOESM2_ESM.xls-2-SignificantBioPathways-Unnamed_198
Caption: Figure S14. The full list of DEGs and pathways is presented in Additional file **2**  Additional file 2: The full list of DEGs and pathways
Genes (10): PMCH PRDX5 JAK2 TIMP1 LAMTOR5 PAX2 ITGA2B MLH3 SCYGR10 MMP15

Column: 12967_2022_3777_MOESM2_ESM.xls-2-SignificantBioPathways-Unnamed_199
Caption: Figure S14. The full list of DEGs and pathways is presented in Additional file **2**  Additional file 2: The full list of DEGs and pathways
Genes (9): LAPTM5 PCID2 TNF PRKCG MNS1 KCNA2 SCYGR2 MMP16 ITGA3

Column: 12967_2022_3777_MOESM2_ESM.xls-2-SignificantBioPathways-Unnamed_200
Caption: Figure S14. The full list of DEGs and pathways is presented in Additional file **2**  Additional file 2: The full list of DEGs and pathways
Genes (10): MORC1 MMP17 LCK PRNP PCSK1N SCYGR3 TNFRSF11B KCNA5 ITGA4 PNOC

Column: 12967_2022_3777_MOESM2_ESM.xls-2-SignificantBioPathways-Unnamed_201
Caption: Figure S14. The full list of DEGs and pathways is presented in Additional file **2**  Additional file 2: The full list of DEGs and pathways
Genes (10): MOV10L1 POMC SCYGR4 LCN1 MMP19 KCNB1 ITGA5 PEBP1 TNFSF10 PROS1

Column: 12967_2022_3777_MOESM2_ESM.xls-2-SignificantBioPathways-Unnamed_202
Caption: Figure S14. The full list of DEGs and pathways is presented in Additional file **2**  Additional file 2: The full list of DEGs and pathways
Genes (10): ITGA6 LGALS9 MMP2 PPBP PI15 TNFSF11 PSEN1 MSH2 SCYGR5 KCNJ11

Column: 12967_2022_3777_MOESM2_ESM.xls-2-SignificantBioPathways-Unnamed_203
Caption: Figure S14. The full list of DEGs and pathways is presented in Additional file **2**  Additional file 2: The full list of DEGs and pathways
Genes (11): SCYGR6 PPP1R9B TNFSF12 MTOR KCNMB4 IGL ITGA7 PSME3IP1 LGMN MMP20 PI16

Column: 12967_2022_3777_MOESM2_ESM.xls-2-SignificantBioPathways-Unnamed_204
Caption: Figure S14. The full list of DEGs and pathways is presented in Additional file **2**  Additional file 2: The full list of DEGs and pathways
Genes (10): MMP21 KCNQ1 SCYGR7 LPA PSMF1 PI3 ITGA8 MYBL1 PPY TNFSF13

Column: 12967_2022_3777_MOESM2_ESM.xls-2-SignificantBioPathways-Unnamed_205
Caption: Figure S14. The full list of DEGs and pathways is presented in Additional file **2**  Additional file 2: The full list of DEGs and pathways
Genes (11): KDM5B NANOS1 IGLL1 TNFSF13B SCYGR8 LRP1 PTGS2 PICALM ITGA9 MMP23B PRKN

Column: 12967_2022_3777_MOESM2_ESM.xls-2-SignificantBioPathways-Unnamed_206
Caption: Figure S14. The full list of DEGs and pathways is presented in Additional file **2**  Additional file 2: The full list of DEGs and pathways
Genes (10): LTF KISS1 MMP24 NANOS2 ITGAD TNFSF14 IGLL5 PIH1D1 PTPN3 PRLH

Column: 12967_2022_3777_MOESM2_ESM.xls-2-SignificantBioPathways-Unnamed_207
Caption: Figure S14. The full list of DEGs and pathways is presented in Additional file **2**  Additional file 2: The full list of DEGs and pathways
Genes (11): PTTG1 MMP25 TNFSF15 IL17A ITGAE NANOS3 KLF7 PRNP LXN PLA2R1 SHANK2

Column: 12967_2022_3777_MOESM2_ESM.xls-2-SignificantBioPathways-Unnamed_208
Caption: Figure S14. The full list of DEGs and pathways is presented in Additional file **2**  Additional file 2: The full list of DEGs and pathways
Genes (11): MMP26 SLC1A4 NCAPH IL17F KMO PZP PLAUR TNFSF18 ITGAL LYN PROK2

Column: 12967_2022_3777_MOESM2_ESM.xls-2-SignificantBioPathways-Unnamed_209
Caption: Figure S14. The full list of DEGs and pathways is presented in Additional file **2**  Additional file 2: The full list of DEGs and pathways
Genes (11): ITGAM IL1B PSMC5 MAGEA3 MMP27 PLIN5 QRICH2 NCAPH2 TNFSF4 SYNC LEP

Column: 12967_2022_3777_MOESM2_ESM.xls-2-SignificantBioPathways-Unnamed_210
Caption: Figure S14. The full list of DEGs and pathways is presented in Additional file **2**  Additional file 2: The full list of DEGs and pathways
Genes (11): ITGAV SYNM MALT1 PLXNB3 IL36RN PTCH1 TNFSF8 R3HDML MMP28 LIF NDC80

Column: 12967_2022_3777_MOESM2_ESM.xls-2-SignificantBioPathways-Unnamed_211
Caption: Figure S14. The full list of DEGs and pathways is presented in Additional file **2**  Additional file 2: The full list of DEGs and pathways
Genes (11): RAF1 MMP3 TNFSF9 LILRB1 POR PTCH2 IL6 ITGAX MAP2K5 TCHP NECTIN2

Column: 12967_2022_3777_MOESM2_ESM.xls-2-SignificantBioPathways-Unnamed_212
Caption: Figure S14. The full list of DEGs and pathways is presented in Additional file **2**  Additional file 2: The full list of DEGs and pathways
Genes (11): NECTIN3 IL7 TLK2 RAG1 LIN7A PPP1R11 ITGB1 MAP3K5 PTGER1 MMP7 TSLP

Column: 12967_2022_3777_MOESM2_ESM.xls-2-SignificantBioPathways-Unnamed_213
Caption: Figure S14. The full list of DEGs and pathways is presented in Additional file **2**  Additional file 2: The full list of DEGs and pathways
Genes (11): MMP8 MAPK12 PPP1R14D UPP2 ITGB2 PTH JCHAIN NEURL1 LIN7B VEGFA RARRES1

Column: 12967_2022_3777_MOESM2_ESM.xls-2-SignificantBioPathways-Unnamed_214
Caption: Figure S14. The full list of DEGs and pathways is presented in Additional file **2**  Additional file 2: The full list of DEGs and pathways
Genes (11): ITGB3 RECK VSTM1 KLK3 MMP9 PYY PPP1R15A MAPT VIM NME5 LIN7C

Column: 12967_2022_3777_MOESM2_ESM.xls-2-SignificantBioPathways-Unnamed_215
Caption: Figure S14. The full list of DEGs and pathways is presented in Additional file **2**  Additional file 2: The full list of DEGs and pathways
Genes (10): MPV17 ITGB4 NOBOX WNT1 MBP KLK5 RENBP VMAC LRP5 PPP1R1B

Column: 12967_2022_3777_MOESM2_ESM.xls-2-SignificantBioPathways-Unnamed_216
Caption: Figure S14. The full list of DEGs and pathways is presented in Additional file **2**  Additional file 2: The full list of DEGs and pathways
Genes (9): PPP1R26 RFFL KLK7 WNT10A NOX5 QRFP ITGB5 MPZL3 MEFV

Column: 12967_2022_3777_MOESM2_ESM.xls-2-SignificantBioPathways-Unnamed_217
Caption: Figure S14. The full list of DEGs and pathways is presented in Additional file **2**  Additional file 2: The full list of DEGs and pathways
Genes (10): MGMT MYF5 PPP1R35 LRRC8A RALA KRT1 NPHP1 ITGB6 RNF34 WNT10B

Column: 12967_2022_3777_MOESM2_ESM.xls-2-SignificantBioPathways-Unnamed_218
Caption: Figure S14. The full list of DEGs and pathways is presented in Additional file **2**  Additional file 2: The full list of DEGs and pathways
Genes (10): ITGB7 KRT6A WNT11 MYH11 NPM2 LRRK2 MICAL1 ROCK1 PPP1R36 RAPGEF2

Column: 12967_2022_3777_MOESM2_ESM.xls-2-SignificantBioPathways-Unnamed_219
Caption: Figure S14. The full list of DEGs and pathways is presented in Additional file **2**  Additional file 2: The full list of DEGs and pathways
Genes (9): ITGB8 WNT16 LTBP4 REEP1 PPP1R9B LEAP2 MYO1E NPPC RPL11

Column: 12967_2022_3777_MOESM2_ESM.xls-2-SignificantBioPathways-Unnamed_220
Caption: Figure S14. The full list of DEGs and pathways is presented in Additional file **2**  Additional file 2: The full list of DEGs and pathways
Genes (9): REEP2 JAM2 LTA NDNF LYN NPR2 WNT2 RPL23 PPP4R4

Column: 12967_2022_3777_MOESM2_ESM.xls-2-SignificantBioPathways-Unnamed_221
Caption: Figure S14. The full list of DEGs and pathways is presented in Additional file **2**  Additional file 2: The full list of DEGs and pathways
Genes (9): NSUN2 WNT2B NF1 RPL5 LTF PRDX3 RLN3 JAM3 MAFA

Column: 12967_2022_3777_MOESM2_ESM.xls-2-SignificantBioPathways-Unnamed_222
Caption: Figure S14. The full list of DEGs and pathways is presented in Additional file **2**  Additional file 2: The full list of DEGs and pathways
Genes (9): LYZ WNT3 RNF43 KAZALD1 RPS6KA1 MAOB PRDX5 OCA2 NFKB2

Column: 12967_2022_3777_MOESM2_ESM.xls-2-SignificantBioPathways-Unnamed_223
Caption: Figure S14. The full list of DEGs and pathways is presented in Additional file **2**  Additional file 2: The full list of DEGs and pathways
Genes (9): PRKCZ KDR MASP1 MAP2K6 ODF2 NID1 RPS6KA3 WNT3A ROR2

Column: 12967_2022_3777_MOESM2_ESM.xls-2-SignificantBioPathways-Unnamed_224
Caption: Figure S14. The full list of DEGs and pathways is presented in Additional file **2**  Additional file 2: The full list of DEGs and pathways
Genes (9): KIF9 WNT4 MC4R PRNP OSBP2 RPGRIP1L MASP2 RPS7 NID2

Column: 12967_2022_3777_MOESM2_ESM.xls-2-SignificantBioPathways-Unnamed_225
Caption: Figure S14. The full list of DEGs and pathways is presented in Additional file **2**  Additional file 2: The full list of DEGs and pathways
Genes (9): PROS1 MCTP1 NOTCH1 MBL2 KLK2 RYBP PACRG WNT5A RSPO1

Column: 12967_2022_3777_MOESM2_ESM.xls-2-SignificantBioPathways-Unnamed_226
Caption: Figure S14. The full list of DEGs and pathways is presented in Additional file **2**  Additional file 2: The full list of DEGs and pathways
Genes (9): NOX1 PAEP MCTP2 RSPO3 WNT5B MEF2C PSMF1 SDCBP KLK4

Column: 12967_2022_3777_MOESM2_ESM.xls-2-SignificantBioPathways-Unnamed_227
Caption: Figure S14. The full list of DEGs and pathways is presented in Additional file **2**  Additional file 2: The full list of DEGs and pathways
Genes (9): NOXO1 MFAP4 KLK5 WNT6 PTGS2 PAFAH1B1 SERPINA1 MCU RTP1

Column: 12967_2022_3777_MOESM2_ESM.xls-2-SignificantBioPathways-Unnamed_228
Caption: Figure S14. The full list of DEGs and pathways is presented in Additional file **2**  Additional file 2: The full list of DEGs and pathways
Genes (8): PTPA NPHS1 RTP2 SERPINA10 MEF2C WNT7A KLK7 PANK2

Column: 12967_2022_3777_MOESM2_ESM.xls-2-SignificantBioPathways-Unnamed_229
Caption: Figure S14. The full list of DEGs and pathways is presented in Additional file **2**  Additional file 2: The full list of DEGs and pathways
Genes (8): WNT7B PTTG1 PANX1 MIDN RTP3 SERPINA11 NPNT KLKB1

Column: 12967_2022_3777_MOESM2_ESM.xls-2-SignificantBioPathways-Unnamed_230
Caption: Figure S14. The full list of DEGs and pathways is presented in Additional file **2**  Additional file 2: The full list of DEGs and pathways
Genes (9): MS4A1 MIF NR2E1 WNT8A RTP4 PAQR5 PTX3 LAMA1 SERPINA12

Column: 12967_2022_3777_MOESM2_ESM.xls-2-SignificantBioPathways-Unnamed_231
Caption: Figure S14. The full list of DEGs and pathways is presented in Additional file **2**  Additional file 2: The full list of DEGs and pathways
Genes (9): MUC7 PZP PAQR7 LAMA2 SERPINA2 MPC2 RTP5 NTN4 WNT8B

Column: 12967_2022_3777_MOESM2_ESM.xls-2-SignificantBioPathways-Unnamed_232
Caption: Figure S14. The full list of DEGs and pathways is presented in Additional file **2**  Additional file 2: The full list of DEGs and pathways
Genes (9): LAMA3 NOD2 WNT9A SERPINA3 RYK R3HDML PAQR8 NTNG1 MTNR1B

Column: 12967_2022_3777_MOESM2_ESM.xls-2-SignificantBioPathways-Unnamed_233
Caption: Figure S14. The full list of DEGs and pathways is presented in Additional file **2**  Additional file 2: The full list of DEGs and pathways
Genes (9): LAMA4 RAF1 PCSK4 NTNG2 S100A14 SERPINA4 WNT9B NOTCH1 MYRIP

Column: 12967_2022_3777_MOESM2_ESM.xls-2-SignificantBioPathways-Unnamed_234
Caption: Figure S14. The full list of DEGs and pathways is presented in Additional file **2**  Additional file 2: The full list of DEGs and pathways
Genes (9): PDE3A RAG1 NAPA OLFML2A LAMA5 SERPINA5 NOTCH2 XCL1 S1PR1

Column: 12967_2022_3777_MOESM2_ESM.xls-2-SignificantBioPathways-Unnamed_235
Caption: Figure S14. The full list of DEGs and pathways is presented in Additional file **2**  Additional file 2: The full list of DEGs and pathways
Genes (10): RARRES1 S1PR2 SERPINA6 LAMB1 OLFML2B PDE5A XCL2 MMP9 PAX5 NAPB

Column: 12967_2022_3777_MOESM2_ESM.xls-2-SignificantBioPathways-Unnamed_236
Caption: Figure S14. The full list of DEGs and pathways is presented in Additional file **2**  Additional file 2: The full list of DEGs and pathways
Genes (9): SAA1 MT3 PDCD1 SERPINA7 PDILT NDUFAF2 LAMB2 RASA4 OPTC

Column: 12967_2022_3777_MOESM2_ESM.xls-2-SignificantBioPathways-Unnamed_237
Caption: Figure S14. The full list of DEGs and pathways is presented in Additional file **2**  Additional file 2: The full list of DEGs and pathways
Genes (9): LAMB3 NEUROD1 SERPINA9 SAG PF4 OTOL1 MTCH1 PICK1 RCC2

Column: 12967_2022_3777_MOESM2_ESM.xls-2-SignificantBioPathways-Unnamed_238
Caption: Figure S14. The full list of DEGs and pathways is presented in Additional file **2**  Additional file 2: The full list of DEGs and pathways
Genes (9): RDX P3H4 PF4V1 LAMB4 PITHD1 MUL1 SAV1 NF1 SERPINB1

Column: 12967_2022_3777_MOESM2_ESM.xls-2-SignificantBioPathways-Unnamed_239
Caption: Figure S14. The full list of DEGs and pathways is presented in Additional file **2**  Additional file 2: The full list of DEGs and pathways
Genes (9): MYC P4HA1 NIBAN2 PGC SERPINB10 SCT LAMC1 PIWIL1 RECK

Column: 12967_2022_3777_MOESM2_ESM.xls-2-SignificantBioPathways-Unnamed_240
Caption: Figure S14. The full list of DEGs and pathways is presented in Additional file **2**  Additional file 2: The full list of DEGs and pathways
Genes (9): NAIP NKX3-1 PGLYRP1 LAMC2 SDCBP SERPINB11 RENBP PAPLN PIWIL2

Column: 12967_2022_3777_MOESM2_ESM.xls-2-SignificantBioPathways-Unnamed_241
Caption: Figure S14. The full list of DEGs and pathways is presented in Additional file **2**  Additional file 2: The full list of DEGs and pathways
Genes (9): NKX6-1 PGLYRP3 SERPINB12 LAMC3 NCSTN RFFL SFRP1 PBXIP1 PIWIL4

Column: 12967_2022_3777_MOESM2_ESM.xls-2-SignificantBioPathways-Unnamed_242
Caption: Figure S14. The full list of DEGs and pathways is presented in Additional file **2**  Additional file 2: The full list of DEGs and pathways
Genes (9): PGLYRP4 LCP1 PDGFRA SERPINB13 NLGN1 RGN PLA2G3 SHANK1 NDUFA13

Column: 12967_2022_3777_MOESM2_ESM.xls-2-SignificantBioPathways-Unnamed_243
Caption: Figure S14. The full list of DEGs and pathways is presented in Additional file **2**  Additional file 2: The full list of DEGs and pathways
Genes (9): NGF PDPN LOX RGS2 NLGN2 NHERF1 SERPINB2 PHB1 PLD6

Column: 12967_2022_3777_MOESM2_ESM.xls-2-SignificantBioPathways-Unnamed_244
Caption: Figure S14. The full list of DEGs and pathways is presented in Additional file **2**  Additional file 2: The full list of DEGs and pathways
Genes (9): RNF34 SERPINB3 PLK1 NHERF2 NMB PHLDB1 NGFR PHB2 LOXL1

Column: 12967_2022_3777_MOESM2_ESM.xls-2-SignificantBioPathways-Unnamed_245
Caption: Figure S14. The full list of DEGs and pathways is presented in Additional file **2**  Additional file 2: The full list of DEGs and pathways
Genes (9): SERPINB4 SNX5 NKX3-1 POMZP3 LOXL2 PI3 ROCK1 PHLDB2 NNAT

Column: 12967_2022_3777_MOESM2_ESM.xls-2-SignificantBioPathways-Unnamed_246
Caption: Figure S14. The full list of DEGs and pathways is presented in Additional file **2**  Additional file 2: The full list of DEGs and pathways
Genes (9): ROCK2 PLA2G1B NOS2 PLG LOXL3 NLE1 STAT1 PPP2R1A SERPINB5

Column: 12967_2022_3777_MOESM2_ESM.xls-2-SignificantBioPathways-Unnamed_247
Caption: Figure S14. The full list of DEGs and pathways is presented in Additional file **2**  Additional file 2: The full list of DEGs and pathways
Genes (9): STUB1 PLA2G6 NLRC4 PRDM1 NPVF LOXL4 PLOD3 RPS6KA1 SERPINB6

Column: 12967_2022_3777_MOESM2_ESM.xls-2-SignificantBioPathways-Unnamed_248
Caption: Figure S14. The full list of DEGs and pathways is presented in Additional file **2**  Additional file 2: The full list of DEGs and pathways
Genes (9): SERPINB7 LRP1 PRDM14 POMT1 RPS6KA3 POU2AF1 TAC1 NR0B2 NLRP1

Column: 12967_2022_3777_MOESM2_ESM.xls-2-SignificantBioPathways-Unnamed_249
Caption: Figure S14. The full list of DEGs and pathways is presented in Additional file **2**  Additional file 2: The full list of DEGs and pathways
Genes (9): POU2F2 PRDX4 SERPINB8 NR1D1 RRP1B NLRP12 LTBP3 TAC4 POSTN

Column: 12967_2022_3777_MOESM2_ESM.xls-2-SignificantBioPathways-Unnamed_250
Caption: Figure S14. The full list of DEGs and pathways is presented in Additional file **2**  Additional file 2: The full list of DEGs and pathways
Genes (9): LUM TAFA5 PRKACA SEMA4D NLRP2 SERPINB9 NR1H4 PRDM5 PPBP

Column: 12967_2022_3777_MOESM2_ESM.xls-2-SignificantBioPathways-Unnamed_251
Caption: Figure S14. The full list of DEGs and pathways is presented in Additional file **2**  Additional file 2: The full list of DEGs and pathways
Genes (9): NR4A1 PRDX4 TFF2 SERPINC1 NLRP3 PPP2R3C MADCAM1 PRM2 SERPINA1

Column: 12967_2022_3777_MOESM2_ESM.xls-2-SignificantBioPathways-Unnamed_252
Caption: Figure S14. The full list of DEGs and pathways is presented in Additional file **2**  Additional file 2: The full list of DEGs and pathways
Genes (9): PRMT7 SERPINA10 PRSS2 MARCOL TUB NRXN1 NLRP6 PRSS1 SERPIND1

Column: 12967_2022_3777_MOESM2_ESM.xls-2-SignificantBioPathways-Unnamed_253
Caption: Figure S14. The full list of DEGs and pathways is presented in Additional file **2**  Additional file 2: The full list of DEGs and pathways
Genes (9): TULP3 MATN1 SERPINE1 PSME4 NRXN2 PRSS3 PRSS2 NLRP7 SERPINA11

Column: 12967_2022_3777_MOESM2_ESM.xls-2-SignificantBioPathways-Unnamed_254
Caption: Figure S14. The full list of DEGs and pathways is presented in Additional file **2**  Additional file 2: The full list of DEGs and pathways
Genes (9): TYK2 MATN3 PRTN3 NOD1 SERPINA12 OPRK1 SERPINE2 PTCHD3 PTX3

Column: 12967_2022_3777_MOESM2_ESM.xls-2-SignificantBioPathways-Unnamed_255
Caption: Figure S14. The full list of DEGs and pathways is presented in Additional file **2**  Additional file 2: The full list of DEGs and pathways
Genes (9): NODAL SERPINE3 PTGDR2 UCHL1 MATN4 PSMB10 SERPINA2 OPRM1 PXDN
